Paper: PMC7065147
Source: Rummagene, which extracts columns of genes from supplementary tables. Genes are given as human symbols even where the study used another organism, and not in the table's order.

Column: IJC-146-2147-s002.doc-0-Gene
Caption: with the six known cancer genes (Fig. 1, Table 3 and Supporting Information Table **S2**)  Table S2 The rare and putatively functional variants of the 11 selected genes that were observed in our study  Click here for additional data file
Genes (11): BRCA1, BRIP1, VPS13B, EP300, BRCA2, FREM2, ANKRD11, POLE, MSH2, COL6A3, TTC28

Column: IJC-146-2147.nxml--Gene
Caption: and putatively functional germline variants in those genes between an independent OC cohort of **3**  Comparison of mutant allele frequency in case–control association studyTotal chr count4BRCA1TTC28FREM2VPS13BCOL6A3ANKRD11EP300POLEBRIP1MSH2BRCA2
Genes (6): BRCA1, BRIP1, POLE, MSH2, BRCA2, EP300

Column: IJC-146-2147-s001.doc-0-Gene
Caption: anemia OC‐associated genes excluding BRCA1/2.15 Of the 13 genes meeting this criterion, five (TTC28, VP**S1**)  Table S1 The involvement of the five novel candidate genes in cancer from literature  Click here for additional data file
Genes (5): COL6A3, TTC28, FREM2, VPS13B, ANKRD11
